Source: Rummagene, which extracts columns of genes from supplementary tables. Genes are given as human symbols even where the study used another organism, and not in the table's order.

Genes (40): TFE3 PIM2 EBP SLC35A2 UXT FTSJ1 PPP1R3F PORCN PRICKLE3 TIMP1 ELK1 PCSK1N KCND1 USP11 ARAF GRIPAP1 HDAC6 SYN1 USP27X RBM3 NUDT10 SUV39H1 WDR45 MAGIX PQBP1 ZNF41 WDR13 TBC1D25 GPKOW PLP2 TIMM17B OTUD5 NUDT11 SLC38A5 ZNF81 CCDC22 CLCN5 PRAF2 ZNF182 CCDC120
Column: peerj-12-17616-s013.pdf-144-CDK16

Genes (39): APEX2 TSPYL2 GNL3L SPIN2A SPIN4 OPHN1 UBQLN2 KLF8 HUWE1 KANTR ARHGEF9 ZC3H12B MAGED2 FGD1 RRAGB HSD17B10 SMC1A MSN TRO MAGED1 GPR173 TSR2 FAM120C WNK3 PHF8 LAS1L USP51 AMER1 SPIN3 VCF2 HEPH NBDY MAGEH1 ZXDB ZC4H2 IQSEC2 SPIN2B EDA2R KDM5C
Column: peerj-12-17616-s013.pdf-145-GSPT2

Genes (36): TAF1 CHIC1 PJA1 RLIM NONO ABCB7 STARD8 SLC16A2 COX7B NHSL2 UPRT RTL5 MED12 NAP1L2 HDAC8 DLG3 PHKA1 OGT MAGT1 RPS4X EDA KIF4A ERCC6L ATP7A PDZD11 PIN4 GCNA TEX11 ATRX PBDC1 ZMYM3 EFNB1 FOXO4 IGBP1 ITGB1BP2 SNX12
Column: peerj-12-17616-s013.pdf-146-YIPF6

Genes (41): TAF7L TMEM35A TRMT2B DACH2 GPRASP1 ARMCX6 ARMCX2 RPA4 TAF9B GPRASP3 ARMCX3 RPL36A BRWD3 DRP2 TSPAN6 TIMM8A GPRASP2 ARMCX4 GLA SH3BGRL CSTF2 CHM SYTL4 KLHL4 BTK APOOL TMSB15A SRPX2 RPS6KA6 ZNF711 TCEAL2 ARMCX1 ARMCX5 FAM133A PCDH19 HMGN5 LPAR4 NAP1L3 HDX CENPI DIAPH2
Column: peerj-12-17616-s013.pdf-147-PGK1

Genes (37): FAM199X PAK3 TMSB15B PRPS1 BEX1 BEX2 TCEAL7 PSMD10 TCEAL1 ATG4A NXT2 SERTM2 TCEAL9 RAB9B NRK ALG13 RNF128 TCEAL4 ACSL4 IL13RA2 LRCH2 COL4A5 MORC4 BEX4 RBM41 COL4A6 TSC22D3 TMEM164 TCEAL3 MORF4L2 TBC1D8B TCEAL8 BEX3 AMOT SLC25A53 PWWP3B MID2
Column: peerj-12-17616-s013.pdf-148-LINC00630

Genes (39): XIAP RAP2C SLC25A5 STK26 ENOX2 ELF4 THOC2 RPL39 BCORL1 APLN LAMP2 ZDHHC9 CUL4B IL13RA1 PGRMC1 ZNF280C SEPTIN6 SLC25A14 WDR44 KLHL13 UTP14A STEEP1 SLC25A43 NKRF MCTS1 DOCK11 SMARCA1 GRIA3 UBE2A ZBTB33 STAG2 NKAP RAB33A NDUFA1 OCRL RNF113A UPF3B RBMX2 AIFM1
Column: peerj-12-17616-s013.pdf-149-PLS3

Genes (33): FMR1 ARHGEF6 MMGT1 PABIR3 SLC9A6 RBMX SLITRK4 ZNF449 EOLA1 PLAC1 RTL8B AFF2 FHL1 GPC3 MBNL3 RTL8C PHF6 SMIM10 PABIR2 HPRT1 HTATSF1 ATP11C IDS LDOC1 INTS6L MOSPD1 ZNF75D MAP7D3 EOLA2 MAMLD1 MTM1 GPC4 RTL8A
Column: peerj-12-17616-s013.pdf-150-AP2C-AS

Genes (39): NSDHL CETN2 ZNF275 HCFC1 IRAK1 PLXNA3 LAGE3 EMD TMEM187 SLC10A3 HAUS7 G6PD GABRQ ZFP92 NAA10 FLNA MECP2 IKBKG GDI1 BGN CCNQ ATP6AP1 UBL4A RPL10 HMGB3 SSR4 SRPK3 FAM50A PNMA6A BCAP31 VMA21 FAM3A ZNF185 IDH3G GABRA3 ABCD1 SLC6A8 GABRE CD99L2
Column: peerj-12-17616-s013.pdf-151-MTMR1

Genes (33): TDRP RAB39B MPP1 CLN8 FAM167A PRAG1 VBP1 SOX7 MCPH1 DLGAP2 CMC4 AGPAT5 BRCC3 ERI1 ZNF596 ERICH1 MTMR9 SPRY3 NEIL2 TNKS TMLHE MSRA XKR6 KBTBD11 PPP1R3B FUNDC2 FBXO25 VAMP7 DKC1 MFHAS1 XKR5 ANGPT2 F8A1
Column: peerj-12-17616-s013.pdf-152-GAB3

Genes (37): MSR1 LZTS1 REEP4 NAT1 DLC1 C8orf48 POLR3D LGI3 PPP3CC SORBS3 PDLIM2 FGF20 ZDHHC2 SLC39A14 PDGFRL PCM1 SH2D4A ATP6V1B2 NUDT18 SLC7A2 ASAH1 C8orf58 FHIP2B CTSB LONRF1 BMP1 PSD3 DMTN XPO7 CCAR2 FAM86B1 PHYHIP INTS10 VPS37A CNOT7 TUSC3 MICU3
Column: peerj-12-17616-s013.pdf-153-FDFT1

Genes (36): ENTPD4 NEFM PPP2R2A INTS9 FBXO16 TRIM35 PTK2B KIF13B CHMP7 ELP3 CCDC25 PNMA2 CDCA2 EPHX2 PBK HMBOX1 RHOBTB2 BNIP3L EXTL3 SCARA3 R3HCC1 DUSP4 KCTD9 EGR3 PEBP4 STMN4 ZNF395 SLC25A37 DOCK5 DPYSL2 ESCO2 GNRH1 CLU STC1 LOXL2 NKX3-1
Column: peerj-12-17616-s013.pdf-154-BIN3

Genes (31): EIF4EBP1 DDHD2 ZNF703 TTI2 ASH2L NSD3 STAR RBPMS ERLIN2 LSM1 UBXN8 TEX15 ADAM9 ADGRA2 LETM2 MAK16 NRG1 PLPP5 FGFR1 TM2D2 GTF2E2 WRN PPP2CB DCTN6 BAG4 GSR POFUT3 PLPBP PLEKHA2 TACC1 BRF2
Column: peerj-12-17616-s013.pdf-155-SARAF

Genes (40): POMK TCEA1 GINS4 IKBKB FNTA TCIM RB1CC1 KAT6A ST18 AP3M2 ZMAT4 PCMTD1 GOLGA7 SNAI2 TMEM68 SFRP1 LYPLA1 MCM4 GPAT4 RNF170 PRKDC HOOK3 SLC20A2 UBE2V2 RGS20 HGSNAT MRPL15 CEBPD VDAC3 ALKAL1 THAP1 SOX17 LYN SPIDR POLB SMIM19 TGS1 ATP6V1H RP1 PLAT
Column: peerj-12-17616-s013.pdf-156-ADAM32

Genes (32): TOX ARFGEF1 SULF1 PENK RAB2A MYBL1 NCOA2 COPS5 CHCHD7 TRAM1 BPNT2 FAM110B YTHDF3 CHD7 ARMC1 PDE7A C8orf34 NSMAF GGH TRIM55 VXN SDCBP MTFR1 UBXN2B CSPP1 CYP7B1 VCPIP1 RRS1 ASPH SGK3 LACTB2 PLAG1
Column: peerj-12-17616-s013.pdf-157-RPS20

Genes (35): ZFHX4 TERF1 RDH10 UBE2W E2F5 PKIA JPH1 C8orf89 ZFAND1 TPD52 IL7 CHMP4C FABP5 ZBTB10 ZNF704 LRRCC1 SNX16 TRPA1 PAG1 MSC IMPA1 TMEM70 HEY1 SBSPON GDAP1 RPL7 STMN2 FABP4 LY96 PEX2 ELOC ZC2HC1A MRPS28 CRISPLD1 STAU2
Column: peerj-12-17616-s013.pdf-158-MSC-AS1

Genes (38): TMEM67 RBM12B OSGIN2 CIBAR1 MTERF3 PLEKHF2 GEM RMDN1 UQCRB CA3 RIPK2 NBN RUNX1T1 CCNE2 PTDSS1 DECR1 RAD54B GDF6 DPY19L4 INTS8 CA13 PDP1 LRRC69 TMEM64 VIRMA TRIQK C8orf88 OTUD6B TP53INP1 CA2 MMP16 NDUFAF6 FSBP WWP1 CFAP418 SDC2 CPNE3 PIP4P2
Column: peerj-12-17616-s013.pdf-159-C8orf59

Genes (33): RPL30 ANKRD46 NIPAL2 AZIN1 FBXO43 FZD6 YWHAZ NCALD OSR2 LAPTM4B BAALC ERICH5 TSPYL5 STK3 PABPC1 RGS22 KLF10 RRM2B MATN2 MTDH POP1 VPS13B UBR5 KCNS2 RNF19A SLC25A32 SPAG1 ATP6V1C1 RIDA ZNF706 CTHRC1 POLR2K COX6C
Column: peerj-12-17616-s013.pdf-160-CPQ

Genes (34): NUDCD1 TRPS1 DSCC1 EBAG9 ENY2 TMEM74 UTP23 RIMS2 COLEC10 SAMD12 RSPO2 MAL2 ZFPM2 ZHX2 DEPTOR MTBP MRPL13 SYBU SNTB1 LRP12 RAD21 EIF3E COL14A1 HAS2 EXT1 EIF3H ENPP2 TAF2 MED30 EMC2 DPYS AARD OXR1 ANGPT1
Column: peerj-12-17616-s013.pdf-161-DCAF13

Genes (33): PHF20L1 KCNQ3 TYW2 KHDRBS3 WASHC5 RNF139 NDRG1 MYC SQLE TBC1D31 CHRAC1 TATDN1 DNAAF11 MTSS1 LRATD2 TRAPPC9 CYRIB FAM91A1 FBXO32 ZHX1 NDUFB9 ASAP1 ATAD2 EFR3A ST3GAL1 TMEM65 C8orf76 CCN4 NTAQ1 NSMCE2 ZFAT TRIB1 TMEM71
Column: peerj-12-17616-s013.pdf-162-DERL1

Genes (35): EEF1D THEM6 GLI4 JRK PUF60 ZC3H3 PARP10 ZNF707 SLC45A4 EPPK1 ZNF696 ZNF623 GRINA CYC1 GSDMD SCRIB NRBP2 ZFP41 GFUS DENND3 GPAA1 NAPRT LYNX1 OPLAH SACK1H LY6K EXOSC4 LY6E PLEC MROH6 TOP1MT PTP4A3 TIGD5 PTK2 PYCR3
Column: peerj-12-17616-s013.pdf-163-AGO2

Genes (40): LRRC14 MAF1 KANK1 HSF1 ZNG1A KIFC2 SLC39A4 LRRC24 VPS28 VLDLR SLC33A2 PPP1R16A ADCK5 RFX3 ZNF251 TONSL ZNF7 ZNF16 BOP1 SLC52A2 WASHC1 ZNF250 RECQL4 ZNF34 SLC1A1 SPATA6L FBXL6 ZFTRAF1 RPL8 C8orf82 CPSF1 SCX MROH1 C8orf33 PUM3 DGAT1 HGH1 GLIS3 COMMD5 SMARCA2
Column: peerj-12-17616-s013.pdf-164-SHARPIN

Genes (37): IFNE CCDC171 BNC2 HAUS6 CNTLN TTC39B NFIB HACD4 PSIP1 RIC1 PLIN2 CD274 GLDC UHRF2 DMAC1 KDM4C FOCAD CDC37L1 PTPRD RPS6 RRAGA ERMP1 AK3 RCL1 PLGRKT SNAPC3 IL33 KLHL9 JAK2 TYRP1 RANBP6 ZDHHC21 LURAP1L BRD10 MPDZ RLN2 MLLT3
Column: peerj-12-17616-s013.pdf-165-PLPP6

Genes (36): C9orf72 TEK MOB3B LINGO2 AQP3 DCAF12 CDKN2B IFT74 RIGI TZMP1 UBAP1 ACO1 B4GALT1 DMRTA1 CDKN2A SMU1 FAM219A DNAJA1 APTX CAAP1 NOL6 NUDT2 NFX1 MYORG UBE2R2 KIF24 NDUFB6 SPINK4 BAG1 TUSC1 PLAA UBAP2 PRSS3 CHMP5 RPP25L TOPORS
Column: peerj-12-17616-s013.pdf-166-MTAP

Genes (36): CCIN DNAJB5 RGP1 MELK SPAAR CD72 RUSC2 POLR1E STOML2 CCDC107 CA9 RNF38 VCP ATOSB ZCCHC7 TESK1 TLN1 HINT2 TPM2 ZBTB5 GALT SIGMAR1 RECK GBA2 UNC13B GNE GRHPR PIGO IL11RA NPR2 HRCT1 GLIPR2 CLTA CREB3 FANCG TMEM8B
Column: peerj-12-17616-s013.pdf-167-DCTN3

Genes (27): ZNG1E ZNG1F CNTNAP3 FXN TMC1 TRMT10B ZNF658 FRMPD1 TJP2 CEMIP2 ZFAND5 SMC5 PABIR1 ABHD17B EXOSC3 SHB PTAR1 CFAP95 KLF9 SLC25A51 TOMM5 APBA1 PGM5 MAMDC2 DCAF10 ALDH1B1 C9orf85
Column: peerj-12-17616-s013.pdf-168-FBXO10

Genes (38): C9orf40 CTSL QNG1 DAPK1 IDNK GCNT1 GAS1 TLE1 SPIN1 RMI1 S1PR3 CDK20 TUT7 CEP78 GNAQ ISCA1 SLC28A3 RFK KIF27 SHC3 VPS13A PCSK5 NAA35 PRUNE2 HNRNPK GNA14 OSTF1 AGTPBP1 CARNMT1 GKAP1 ANXA1 GOLM1 UBQLN1 RASEF TLE4 FRMD3 PSAT1 NMRK1
Column: peerj-12-17616-s013.pdf-169-ALDH1A1

Genes (33): HABP4 ZNF169 ECM2 ZNF484 NINJ1 SECISBP2 NOL8 CARD19 PHF2 AOPEP ZNF367 OGN ROR2 BICD2 ASPN AUH CENPP FANCC IARS1 PTCH1 GADD45G SYK SPTLC1 CDC14B NFIL3 ERCC6L2 IPPK FAM120A SLC35D2 PTPDC1 SLC71A2 SUSD3 DIRAS2
Column: peerj-12-17616-s013.pdf-170-CKS2

Genes (39): FKTN TRIM14 NR4A3 TBC1D2 TSTD2 CAVIN4 XPA FSD1L TRMO NCBP1 COL15A1 ERP44 ZNF782 STX17 BAAT CTSV ZNF189 ALG2 RNF20 MSANTD3 TMEM38B TGFBR1 GABBR2 CCDC180 ZNF510 TEX10 TDRD7 NANS SMC2 FOXE1 SLC44A1 INVS ABCA1 MRPL50 CORO2A ANP32B SEC61B ANKS6 GALNT12
Column: peerj-12-17616-s013.pdf-171-AAED1

Genes (39): HDHD3 CDC26 ZNF618 DNAJC25 C9orf152 ELP1 ALAD PTPN3 UGCG MUSK TMEM245 SUSD1 SNX30 ZNF883 GNG10 ECPAS OR2K2 ABITRAM SLC31A1 AKNA PTGR1 RAD23B TXN HSDL2 RGS3 POLE3 SVEP1 INIP LPAR1 SLC31A2 PRPF4 PALM2AKAP2 ZFP37 FKBP15 KLF4 COL27A1 CTNNAL1 KIAA1958 PTBP3
Column: peerj-12-17616-s013.pdf-172-ZNF462

Genes (35): GOLGA1 STOM C5 TLR4 FBXW2 MEGF9 PDCL SCAI TRIM32 ATP6V1G1 PHF19 RAB14 NEK6 PSMB7 RBM18 ASTN2 TTLL11 RC3H2 RPL35 GSN TMEM268 ARPC5L PTGS1 RABGAP1 ZBTB6 PAPPA CNTRL TNC MRRF NDUFA8 PSMD5 DAB2IP STRBP TRAF1 ZBTB26
Column: peerj-12-17616-s013.pdf-173-WHRN

Genes (39): ZBTB34 TOR2A PIP5KL1 PTRH1 SLC2A8 ENG GAPVD1 NAIF1 HSPA5 CIZ1 DPM2 PBX3 GOLGA2 ODF2 TRUB2 PTGES2 URM1 SLC25A25 LRSAM1 NIBAN2 CERCAM DNM1 COQ4 AK1 EEIG1 RALGPS1 ANGPTL2 STXBP1 RABEPK ZBTB43 CDK9 BBLN RPL12 SLC27A4 SWI5 MVB12B FPGS GLE1 MAPKAP1
Column: peerj-12-17616-s013.pdf-174-PPP6C

Genes (38): NTMT1 GPR107 KYAT1 EXOSC2 FIBCD1 FUBP3 ASS1 TOR1A NCS1 PTPA SH3GLB2 ASB6 FAM78A TBC1D13 PRRX2 SPOUT1 DOLPP1 FNBP1 TOR1B DOLK DYNC2I2 ZDHHC12 SPTAN1 CRAT NUP188 PTGES C9orf78 IER5L ABL1 ZER1 USP20 NUP214 LRRC8A SET PHYHD1 PKN3 ENDOG MIGA2
Column: peerj-12-17616-s013.pdf-175-AL356481_1

Genes (38): NTNG2 PIERCE1 PRRC2B BRD3 CACFD1 UCK1 RPL7A VAV2 UBAC1 CAMSAP1 GTF3C4 SLC2A6 RAPGEF1 COL5A1 MED27 NACC2 RALGDS SETX SPACA9 POMT1 RXRA SARDH TSC1 WDR5 GTF3C5 MED22 SURF2 SURF6 DDX31 LCN1 PPP1R26 GBGT1 BRD3OS MRPS2 REXO4 TTF1 SURF1 SURF4
Column: peerj-12-17616-s013.pdf-176-PLPP7

Genes (38): TMEM203 SEC16A UAP1L1 RABL6 NDOR1 SAPCD2 AGPAT2 SNAPC4 NOTCH1 INPP5E CCDC183 ANAPC2 TPRN GPSM1 TRAF2 DPP7 SSNA1 MAN1B1 ABCA2 NPDC1 ENTR1 QSOX2 PTGDS EGFL7 LCNL1 FBXW5 PMPCA GRIN1 TMEM141 CARD9 DNLZ PAXX PHPT1 DIPK1B CLIC3 RNF208 EDF1 AJM1
Column: peerj-12-17616-s013.pdf-177-TMEM250

Genes (34): TMEM80 DPH7 EPS8L2 HRAS MRPL41 EXD3 ZMYND19 LMNTD2 PSMD13 PHRF1 IFITM3 RNH1 DRD4 NSMF PTDSS2 IRF7 RASSF7 NELFB BET1L IFITM1 SIGIRR NRARP IFITM2 PGGHG SIRT3 PKP3 TALDO1 DEAF1 TOR4A RIC8A EHMT1 GATD1 ARRDC1 TUBB4B
Column: peerj-12-17616-s013.pdf-178-CYSRT1

Genes (35): CDKN1C MRPL23 RRM1 OSBPL5 AP2A2 CRACR2B NUP98 NAP1L4 POLR2L STIM1 SLC67A1 PHLDA2 TRIM21 CD81 ZNF195 PGAP2 MOB2 TOLLIP IFITM10 TSPAN4 LSP1 CHRNA10 PANO1 PNPLA2 PIDD1 CTSD DUSP8 SLC25A22 CHID1 CARS1 ASCL2 RHOG RPLP2 CD151 TSSC4
Column: peerj-12-17616-s013.pdf-179-CEND1

Genes (38): EIF3F DNHD1 TRIM66 DCHS1 ZNF215 OR5P2 TRIM22 ZNF143 CYB5R2 FHIP1B HPX TMEM9B TMEM41B HBD TIMM10B ARFIP2 MRPL17 DENND2B RPL27A TAF10 OR2AG2 TRIM6 APBB1 SCUBE2 TPP1 NRIP3 STK33 TRIM5 RRP8 CAVIN3 NLRP10 PPFIBP2 ILK TUB IPO7 SMPD1 TRIM3 AKIP1
Column: peerj-12-17616-s013.pdf-180-TRIM68

Genes (34): DKK3 PDE3B CTR9 AMPD3 SBF2 ADM NCR3LG1 PSMA1 RNF141 INSC EIF4G2 PLEKHA7 SPON1 RASSF10 SWAP70 BMAL1 CSNK2A3 ZBED5 MICAL2 TEAD1 FAR1 IRAG1 COPB1 C11orf58 PARVA USP47 GALNT18 SOX6 CYP2R1 NUCB2 PIK3C2A BTBD10 RRAS2 RPS13
Column: peerj-12-17616-s013.pdf-181-WEE1

Genes (36): LDHA ELP4 IMMP1L RCN1 SAA1 CCDC34 KIF18A PAX6 LGR4 E2F8 EIF3M LIN7C FIBIN PRRG4 UEVLD GAS2 SVIP NAV2 LUZP2 METTL15 ARL14EP SAA2 FANCF BDNF GTF2H1 QSER1 SPTY2D1 TMEM86A PRMT3 HTATIP2 CSRP3 DNAJC24 ZDHHC13 HPS5 SAAL1 TSG101
Column: peerj-12-17616-s013.pdf-182-SERGEF

Genes (37): TCP11L1 ACCS APIP EXT2 PAMR1 ABTB2 TP53I11 LMO2 CD44 HIPK3 TSPAN18 CAT COMMD9 CSTF3 NAT10 FJX1 TRIM44 PRR5L LRRC4C CD59 TRAF6 C11orf91 PRDM11 CD82 PDHX LDLRAD3 HSD17B12 EHF API5 FBXO3 RAG1 TTC17 KIAA1549 CAPRIN1 ALKBH3 C11orf96 IFTAP
Column: peerj-12-17616-s013.pdf-183-DEPDC7

Genes (39): HARBI1 LRP4 MADD PSMC3 ACP2 CSTPP1 DDB2 NUP160 CELF1 ATG13 NDUFS3 CNOT12 AMBRA1 SLC43A1 SSRP1 CKAP5 SPI1 DGKZ SLC43A3 KBTBD4 C1QTNF4 NR1H3 SLC35C1 ARHGAP1 RTN4RL2 PACSIN3 MTCH2 SLC39A13 ARFGAP2 FNBP4 PEX16 PHF21A PTPRJ CREB3L1 MAPK8IP1 ZNF408 PTPMT1 MDK CRY2
Column: peerj-12-17616-s013.pdf-184-CHST1

Genes (40): PRPF19 SERPING1 YPEL4 PTGDR2 STX3 SYT7 ZP1 TMEM138 MRPL16 TKFC VPS37C MED19 TMX2 ZFP91 OSBP TMEM216 DAGLA DDB1 GLYATL2 ZDHHC5 SDHAF2 SELENOH CTNND1 VWCE PATL1 CYB561A3 FAM111A MYRF TMEM258 TMEM109 CLP1 LPXN FAM111B DTX4 CPSF7 MS4A7 SLC15A3 CCDC86 UBE2L6 SAXO4
Column: peerj-12-17616-s013.pdf-185-TIMM10

Genes (38): ATL3 INTS5 AHNAK ZBTB3 FADS1 UBXN1 ZFTA B3GAT3 STX5 FTH1 TTC9C TUT1 GANAB PLAAT3 PLAAT4 FADS2 CSKMT NXF1 INCENP FADS3 SPINDOC BSCL2 UQCC3 RTN3 ASRGL1 TAF6L MARK2 POLR2G EML3 RCOR2 C11orf98 SLC3A2 MTA2 WDR74 ROM1 EEF1G BEST1 TMEM223
Column: peerj-12-17616-s013.pdf-186-FEN1

Genes (38): MAP4K2 PRDX5 CCDC88B ESRRA TM7SF2 OTUB1 FKBP2 MEN1 NUDT22 FAU CDCA5 TRPT1 NRXN2 GPR137 MAJIN COX8A DNAJC4 EHD1 ZFPL1 ZNHIT2 RASGRP2 SF1 TRMT112 PPP2R5B STIP1 PYGM BAD PPP1R14B VEGFB RPS6KA4 ARL2 PLCB3 BATF2 SAC3D1 SYVN1 ATG2A VPS51 SNX15
Column: peerj-12-17616-s013.pdf-187-NAA40

Genes (36): SCYL1 KCNK7 EFEMP2 SIPA1 PCNX3 FRMD8 DPF2 SF3B2 CST6 FIBP CAPN1 C11orf68 MAP3K11 EHBP1L1 RELA SART1 FOSL1 KAT5 CCDC85B POLA2 ZNRD2 AP5B1 KLC2 CATSPER1 DRAP1 FAM89B PACS1 SLC25A45 MUS81 CDC42EP2 LTBP3 CFL1 EIF1AD TSGA10IP BANF1 TIGD3
Column: peerj-12-17616-s013.pdf-188-MRPL49

Genes (38): POLD4 PC DPP3 GSTP1 NDUFV1 PITPNM1 B4GAT1 GRK2 CLCF1 RBM4 RCE1 CD248 YIF1A RPS6KB2 PELI3 RBM4B RHOD PPP1CA BBS1 RIN1 MRPL11 LRFN4 AIP RAD9A CCS KDM2A SSH3 SPTBN2 CORO1B TMEM134 CTSF RBM14 TOP6BL ZDHHC24 CNIH2 C11orf86 CDK2AP2 BRMS1
Column: peerj-12-17616-s013.pdf-189-RAB1B

Genes (37): IL18BP IGHMBP2 LRTOMT NUMA1 TCIRG1 NADSYN1 MRPL21 C11orf24 CTTN LTO1 DHCR7 ARAP1 NDUFS8 INPPL1 LRP5 TESMIN FGF19 CHKA KMT5B FADD STARD10 ALDH3B1 GAL RNF121 CCND1 SHANK2 CPT1A MYEOV CLPB TPCN2 UNC93B1 PPFIA1 MRGPRF PPP6R3 LAMTOR1 ATG16L2 ANAPC15
Column: peerj-12-17616-s013.pdf-190-NUDT8

Genes (38): POLD3 SERPINH1 KLHL35 ARRB1 NEU3 C2CD3 DGAT2 P4HA3 MAP6 COA4 MRPL48 PGM2L1 UVRAG GVQW3 P2RY6 ACER3 PAAF1 CHRDL2 LIPT2 LRRC32 RELT THAP12 EMSY WNT11 GDPD5 PPME1 RPS3 TPBGL CAPN5 XRRA1 UCP2 P2RY2 TSKU RAB6A FAM168A KCNE3 SPCS2 RNF169
Column: peerj-12-17616-s013.pdf-191-FCHSD2

Genes (34): TMEM135 KCTD21 CCDC90B NDUFC2 CTSC ME3 RAB38 FZD4 CLNS1A NOX4 CREBZF CCDC89 PICALM EED GAB2 ANKRD42 PRCP USP35 PCF11 NARS2 TENM4 SYTL2 AAMDC CCDC81 ALG8 AQP11 PRSS23 CHORDC1 RAB30 INTS4 KCTD14 RSF1 HIKESHI DDIAS
Column: peerj-12-17616-s013.pdf-192-PAK1

Genes (37): SRSF8 CEP57 MRE11 FUT4 BIRC2 BIRC3 DYNC2H1 CCDC82 CEP295 AMOTL1 SMCO4 CNTN5 FAM76B KDM4D ENDOD1 PDGFD YAP1 PANX1 MMP3 MMP10 DEUP1 MAML2 MED17 SESN3 BKGD CASP4 TAF1D TMEM123 CFAP300 ANKRD49 CEP126 CWC15 MTMR2 DCUN1D5 MMP1 JRKL SLC36A4
Column: peerj-12-17616-s013.pdf-193-FAT3

Genes (37): POGLUT3 RDX NKAPD1 LAYN PPP2R1B DLAT IL18 TTC12 ATM FDXACB1 CFAP68 KBTBD3 ACAT1 TIMM8B CUL5 SDHD BCO2 PTS BTG4 ALG9 EXPH5 NPAT CRYAB SLC35F2 HSPB2 DIXDC1 DDX10 FDX1 MSANTD4 CWF19L2 SIK2 PIH1D2 NCAM1 GUCY1A2 ZC3H12C ALKBH8 CARD16
Column: peerj-12-17616-s013.pdf-194-CASP1

Genes (36): TTC36 APOC3 IFT46 RPS25 PHLDB1 NNMT CENATAC HYOU1 TMEM25 SIK3 C11orf71 SLC37A4 BCL9L KMT2A TAGLN REXO2 CADM1 APOA1 ATP5MG DDX6 SIDT2 APOA4 UBE4A ZPR1 UPK2 RNF214 BACE1 RBM7 PCSK7 CEP164 BUD13 ZW10 TRAPPC4 VPS11 ARCN1 USP28
Column: peerj-12-17616-s013.pdf-195-TMPRSS5

Genes (39): DRC12 TMEM218 NECTIN1 ROBO3 RNF26 ABCG4 SIAE UBASH3B FEZ1 CCDC15 CRTAM NLRX1 ESAM CBL BLID H2AX MSANTD2 FYRD1 MCAM DPAGT1 CLMP HSPA8 TLCD5 SC5D PKNOX2 TBCEL USP2 VWA5A JHY SORL1 SPA17 THY1 C2CD2L TRIM29 NRGN ZNF202 VSIG2 HINFP OAF
Column: peerj-12-17616-s013.pdf-196-HMBS

Genes (31): PUS3 KIRREL3 FLI1 RPUSD4 SIRAL1 FOXRED1 NCAPD3 ACAD8 ST3GAL4 THYN1 NFRKB SNX19 ST14 ZBTB44 CHEK1 ETS1 JAM3 TIRAP TP53AIP1 B3GAT1 PRDM10 SRPRA APLP2 ZMYND11 HYLS1 STT3A VPS26B DCPS NTM CDON OPCML
Column: peerj-12-17616-s013.pdf-197-EI24

Genes (30): PFKFB3 KIN LARP4B AKR1C3 WDR37 GDI2 GTPBP4 PITRM1 IDI1 DHTKD1 NUDT5 ANKRD16 ATP5F1C AKR1E2 KLF6 TASOR2 USP6NL IL15RA CELF2 ECHDC3 NET1 ASB13 PFKP UPF2 AKR1C1 PROSER2 TAF3 SEC61A2 FBH1 RBM17
Column: peerj-12-17616-s013.pdf-198-DIP2C

Genes (33): MRC1 DNAJC1 NEBL RPP38 FAM107B STAM MLLT10 PLXDC2 HACD1 BEND7 COMMD3 PRPF18 ACBD7 VIM NMT2 TRDMT1 TMEM236 SUV39H2 NSUN6 ARL5B FAM171A1 OPTN PTER FRMD4A CUBN PHYH SEPHS1 HSPA14 CAMK1D RSU1 MCM10 DCLRE1C MINDY3
Column: peerj-12-17616-s013.pdf-199-CDC123

Genes (36): ZNF248 KIAA1217 MTPAP MSRB2 MPP7 MKX CREM PRTFDC1 NRP1 PDSS1 JCAD PIP4K2A GJD4 SVIL RAB18 CCNY YME1L1 CUL2 BAMBI CCDC7 ACBD5 ZEB1 KIF5B MASTL MAP3K8 THNSL1 ANKRD26 ITGB1 WAC PARD3 EPC1 ZNF438 ABI1 ENKUR FZD8 OTUD1
Column: peerj-12-17616-s013.pdf-200-BMI1

Genes (31): ZNF37A BMS1 AGAP4 CXCL12 ZNF488 PARG SYT15 ZFAND4 ZNF33A ZNF485 HNRNPF ZNF487 MAPK8 AGAP9 PTPN20 ALOX5 ANXA8 RASSF4 ZNF22 ANXA8L1 ERCC6 TIMM23 ZNF32 ZNF33B ZNF239 TIMM23B NCOA4 WASHC2C RET DEPP1 VSTM4
Column: peerj-12-17616-s013.pdf-201-ZNF25

Genes (37): PBLD NRBF2 SGMS1 DNAJC12 FAM13C JMJD1C LRRTM3 PRKG1 TET1 UBE2D1 ASAH2B CCAR1 CISD1 ZNF365 ANK3 RHOBTB1 BICC1 ADO RUFY2 CDK1 SLC25A16 HERC4 SLC16A9 DNA2 DKK1 SIRT1 ZWINT TFAM WASHC2A CCDC6 REEP3 CSTF2T ARID5B EGR2 RTKN2 IPMK MYPN
Column: peerj-12-17616-s013.pdf-202-AGAP6

Genes (37): VPS26A KIFBP DNAJC9 VSIR MRPS16 SAR1A COL13A1 DDX50 SUPV3L1 AIFM2 SGPL1 DNAJB12 SRGN ECD MCU MICU1 PCBD1 DDIT4 LRRC20 FAM149B1 SLC29A3 FAM241B ANXA7 MACROH2A2 DDX21 TYSND1 PPA1 PSAP P4HA1 UNC5B TSPAN15 ASCC1 CFAP70 EIF4EBP2 CHST3 HK1 ANAPC16
Column: peerj-12-17616-s013.pdf-203-STOX1

Genes (36): CAMK2G ZMIZ1 EIF5AL1 POLR3A SAMD8 ZNF503 VDAC2 NDST2 LRMDA RPS24 GRID1 KAT6B TSPAN14 DLG5 VCL CHCHD1 CCSER2 SEC24C GHITM USP54 TMEM254 ZSWIM8 POFUT4 PLAU KCNMA1 ANXA11 COMTD1 AP3M1 PPP3CB MYOZ1 SYNPO2L ADK PLAC9 PPIF PRXL2A ZCCHC24
Column: peerj-12-17616-s013.pdf-204-MSS51

Genes (35): PAPSS2 ATAD1 LDB3 IFIT5 KIF11 KIF20B PANK1 ACTA2 HECTD2 PTEN TNKS2 SNCG FAS HTR7 IFIT2 IFIT3 SHLD2 PCGF5 RNLS RPP30 IDE HHEX SLC16A12 ANKRD22 ANKRD1 ADIRF MINPP1 EXOC6 LIPA GLUD1 PPP1R3C BTAF1 CPEB3 BMPR1A IFIT1
Column: peerj-12-17616-s013.pdf-205-WAPL

Genes (36): TCTN3 TM9SF3 LCOR HELLS HOGA1 HPS1 PLCE1 FRA10AC1 RRP12 GOLGA7B LOXL4 EXOSC1 MORN4 TBC1D12 ANKRD2 ENTPD1 SLC35G1 CCNJ NOC3L AVPI1 MMS19 PYROXD2 ZNF518A PDLIM1 FRAT2 GOT1 SLC25A28 PGAM1 RBP4 SORBS1 ZDHHC16 UBTD1 R3HCC1L ZFYVE27 CEP55 PI4K2A
Column: peerj-12-17616-s013.pdf-206-MYOF

Genes (40): CHUK ARMH3 SEC31B SFXN3 BLOC1S2 PSD LZTS2 SLF2 FBXL15 DNMBP MRPL43 KAZALD1 NDUFB8 COX15 NFKB2 SEMA4G SCD ERLIN1 TWNK HIF1AN OGA NOLC1 ELOVL3 CUEDC2 BTRC SLC68A1 CWF19L1 ACTR1A DPCD TRIM8 CUTC GBF1 POLL ENTPD7 PPRC1 FBXW4 LDB1 SUFU NPM3 HPS6
Column: peerj-12-17616-s013.pdf-207-AL133353_1

Genes (38): BBIP1 COL17A1 TAF5 NT5C2 INA NHLRC2 GPAM GSTO2 SFXN2 SFR1 BORCS7 SHOC2 CASP7 SMNDC1 ADD3 CNNM2 ITPRIP DCLRE1A CALHM2 SLK STN1 PCGF6 CCDC186 ZDHHC6 DUSP5 ATP5MK GSTO1 MXI1 TCF7L2 ADRA2A WBP1L CFAP58 SMC3 PDCD4 VTI1A PDCD11 ABLIM1 XPNPEP1
Column: peerj-12-17616-s013.pdf-208-ARL3

Genes (39): PRDX3 PDZD8 ATRNL1 EIF3A SFXN4 EMX2 FGFR2 DENND10 RGS10 OAT C10orf88 TRUB1 ATE1 WDR11 NSMCE4A CACUL1 FAM24B NANOS1 TACC2 GRK5 BAG3 SEC23IP INPP5F MCMBP ACADSB IKZF5 BUB3 PSTK TIAL1 PLPP4 CPXM2 PRLHR FAM204A GFRA1 HSPA12A HTRA1 SHTN1 CHST15 PLEKHA1
Column: peerj-12-17616-s013.pdf-209-FAM160B1

Genes (38): SPRN LRRC27 C10orf143 MKI67 PAOX ZNF511 ADAM12 MGMT MTG1 NKX6-2 CCDC77 CFAP46 TUBGCP2 UROS EDRF1 ECHS1 KNDC1 GLRX3 FAM53B CALY EBF3 STK32C INPP5A KDM5A SLC6A13 DHX32 BCCIP CTBP2 SLC6A12 DOCK1 FUOM PTPRE DPYSL4 FANK1 ZRANB1 PPP2R2D BNIP3 PWWP2B
Column: peerj-12-17616-s013.pdf-210-LHPP

Genes (37): COPS7A IFFO1 WNK1 RHNO1 RAD52 NOP2 CHD4 PARP11 DYRK4 TSPAN9 CRACR2A TEAD4 GAPDH ZNF384 CCND2 PIANP NDUFA9 TAPBPL WNT5B VAMP1 FOXM1 DCP1B CACNA1C TULP3 NTF3 ADIPOR2 FBXL14 MRPL51 TIGAR FERRY3 NCAPD2 ITFG2 ING4 LTBR FKBP4 ERC1 CD9
Column: peerj-12-17616-s013.pdf-211-AC021054

Genes (37): A2M C3AR1 LRRC23 CLEC2B GNB3 SLC2A14 M6PR C12orf57 EMG1 LPCAT3 RIMKLB CLSTN3 P3H3 SLC2A3 PTMS USP5 PEX5 CLEC2D RBP5 MFAP5 GPR162 ATN1 PHB2 C1R FOXJ2 LAG3 CD4 CDCA3 C1RL OLR1 TPI1 PHC1 C1S SPSB2 ENO2 CLEC7A NECAP1
Column: peerj-12-17616-s013.pdf-212-MLF2

Genes (37): SLC15A5 TAS2R31 FAM234B HEBP1 TAS2R14 ATF7IP SMIM10L1 WBP11 ETV6 ERP27 EMP1 PLBD1 DDX47 TAS2R30 GPR19 YBX3 APOLD1 MGP ARHGDIB BORCS5 GPRC5A MANSC1 EPS8 RERG STYK1 SMCO3 H2AJ LRP6 CDKN1B MAGOHB PRH1 H4C16 STRAP CREBL2 DUSP16 DERA ART4
Column: peerj-12-17616-s013.pdf-213-KLRD1

Genes (35): C2CD5 TM7SF3 KCNJ8 ETNK1 LMO3 ETFRF1 PDE3A STK38L PYROXD1 CEP43 PLEKHA5 CMAS CCDC91 SOX5 MED21 BCAT1 REP15 SMCO2 AEBP2 KRAS GOLT1B MRPS35 PPFIBP1 KLHL42 RECQL SSPN LDHB ITPR2 PTHLH SLCO1C1 BMAL2 SPX BHLHE41 RASSF8 INTS13
Column: peerj-12-17616-s013.pdf-214-MGST1

Genes (32): FGD4 CNTN1 TMEM117 IRAK4 SLC2A13 ERGIC2 GXYLT1 IPO8 RESF1 ANO6 PUS7L SINHCAF NELL2 PPHLN1 PDZRN4 CPNE8 ALG10B PKP2 YARS2 CAPRIN2 KIF21A ALG10 DDX11 ETFBKMT FAR2 PRICKLE1 TWF1 BICD1 ZCRB1 AMN1 DNM1L YAF2
Column: peerj-12-17616-s013.pdf-215-AC022364

Genes (33): DDX23 LMBR1L RPAP3 PFKM TUBA1A ADCY6 SENP1 HDAC7 ASB8 AMIGO2 LYLDT1 TUBA1B PCED1B KANSL2 SLC38A1 DDN CCDC184 ZNF641 RHEBL1 SLC38A4 PRKAG1 RAPGEF3 ARF3 SLC48A1 SCAF11 TROAP VDR SLC38A2 FKBP11 CACNB3 CCNT1 TUBA1C KMT2D
Column: peerj-12-17616-s013.pdf-216-ARID2

Genes (38): TMPRSS12 ATF1 TMBIM6 LETMD1 POU6F1 SPATS2 DNAJC22 DAZAP2 NR4A1 TFCP2 DIP2B CSRNP2 SMARCD1 GALNT6 ASIC1 MCRS1 SMAGP ATG101 ACVR1B SLC4A8 TAMALIN PRPF40B SCN8A NCKAP5L ACVRL1 FAIM2 BCDIN3D AQP6 COX14 RACGAP1 LIMA1 KRT7 KRT80 TMT1A FMNL3 SLC11A2 CERS5 LARP4
Column: peerj-12-17616-s013.pdf-217-C1QL4

Genes (34): MAP3K12 PFDN5 CBX5 SP1 GPR84 KRT81 HNRNPA1 SPRYD3 EIF4B KRT18 AAAS HOXC4 TNS2 TARBP2 CSAD ATF7 PRR13 HOXC8 ESPL1 HOXC5 HOXC6 ZNF740 ATP5MC2 HOXC10 COPZ1 SLC61A1 IGFBP6 HOXC11 PCBP2 MYG1 HOXC9 KRT8 RARG SMUG1
Column: peerj-12-17616-s013.pdf-218-KRT86

Genes (40): ATP5F1B BLOC1S1 DNAJC14 TIMELESS PYM1 RBMS2 CNPY2 ITGA5 ANKRD52 PDE1B CD63 ZC3H10 SMARCC2 ITGA7 RNF41 SUOX MYL6 DGKA GDF11 PA2G4 NCKAP1L BAZ2A SARNP CDK2 RPL41 MMP19 IKZF4 RPS26 RAB5B ESYT1 CS SPRYD4 COQ10A MYL6B ERBB3 PAN2 STAT2 IL23A NABP2 ORMDL2
Column: peerj-12-17616-s013.pdf-219-ZNF385A

Genes (31): STAT6 LRIG3 PRIM1 ATP23 TSPAN31 SHMT2 AGAP2 GLI1 MBD6 METTL1 MON2 DTX3 CTDSP2 AVIL NAB2 DCTN2 NEMP1 LRP1 NXPH4 PIP4K2C HSD17B6 R3HDM2 ZBTB39 SLC16A7 OS9 NACA CDK4 INHBE USP15 TSFM DDIT3
Column: peerj-12-17616-s013.pdf-220-PTGES3

Genes (35): KCNMB4 SAXO6 RXYLT1 CAND1 TMBIM4 PTPRB HMGA2 SLC35E3 NUP107 PTPRR LLPH CNOT2 LEMD3 RASSF3 GNS LYZ DYRK2 CCT2 RAP1B FRS2 XPOT YEATS4 TBK1 HELB GRIP1 PPM1H IRAK3 KICS2 MDM2 MSRB3 BEST3 CPSF6 CPM RAB3IP SRGAP1
Column: peerj-12-17616-s013.pdf-221-AC048341

Genes (36): ACSS3 FAABTP KRR1 TMTC2 THAP2 OSBPL8 BBS10 KITLG PHLDA1 ATXN7L3 PTPRQ SYT1 LIN7A LRRIQ1 POC1B NAV3 CSRP2 ZFC3H1 CEP290 RAB21 METTL25 RLIG1 E2F7 OTOGL ZDHHC17 NAP1L1 TBC1D15 ZC3H11D TRHDE GLIPR1 DUSP6 TMTC3 PPP1R12A NTS CCDC59 PAWR
Column: peerj-12-17616-s013.pdf-222-TSPAN8

Genes (34): BTG1 USP44 CRADD IKBIP FGD6 NDUFA12 SLC25A3 METAP2 DCN ELK3 VEZT CDK17 LUM TMPO ACTR6 SNRPF APAF1 NUDT4 DEPDC4 UBE2N EPYC EEA1 CEP83 CFAP54 HAL NEDD1 TMCC3 NTN4 SCYL2 LTA4H ATP2B1 SOCS2 NR2C1 MRPL42
Column: peerj-12-17616-s013.pdf-223-OC1B-AS

Genes (39): NT5DC3 EID3 WASHC3 POLR3B PRDM4 TCP11L2 GNPTAB SLC41A2 NFYB SYCP3 ABTB3 CHST11 APPL2 CRY1 WASHC4 HCFC2 DRAM1 UQCC6 PWP1 TXNRD1 TDG GLT8D2 ANO4 NUAK1 CKAP4 IGF1 PARPBP UTP20 ARL1 TMEM263 ALDH1L2 RIC8B PMCH CHPT1 MTERF2 NOPCHAP1 HSP90B1 NUP37 C12orf75
Column: peerj-12-17616-s013.pdf-224-GAS2L3

Genes (39): UNG ATP2A2 SELPLG IFT81 BRAP FAM222A SH2B3 ISCU C12orf76 TCHP ARPC3 CORO1C TMEM119 TMEM116 KCTD10 FAM216A MVK SART3 UBE3B HVCN1 FICD GPN3 PPP1CC ATXN2 SSH1 ACAD10 PPTC7 MMAB VPS29 ALDH2 ACACB TRPV4 GLTP TCTN1 ALKBH2 USP30 ANAPC7 GIT2 PHETA1
Column: peerj-12-17616-s013.pdf-225-CMKLR1

Genes (34): RFC5 RBM19 MED13L TAOK3 DDX54 CIT RPLP0 SDSL NAA25 SLC8B1 TPCN1 RITA1 SPRING1 BICDL1 HECTD4 SUDS3 PLBD2 TBX3 TRAFD1 RNFT2 GCN1 PEBP1 PRKAB1 RAB35 WSB2 RPL6 VSIG10 HSPB8 FBXO21 OAS3 PTPN11 SDS FBXW8 DRC10
Column: peerj-12-17616-s013.pdf-226-ERP29

Genes (33): ANAPC5 PSMD9 MLXIP SPPL3 MLEC RNF10 VPS33A P2RX4 CAMKK2 SRSF9 SIRT4 KDM2B DYNLL1 RHOF ZCCHC8 C12orf43 CLIP1 GATC TRIAP1 COX6A1 ORAI1 RNF34 HPD RSRC2 ACADS CFAP251 COQ5 DENR POP5 UNC119B KNTC1 BCL7A SETD1B
Column: peerj-12-17616-s013.pdf-227-PXN

Genes (38): ARL6IP4 SFSWAP RAN AACS SNRNP35 SBNO1 EP400 GTF2H3 MMP17 PUS1 NOC4L HIP1R SCARB1 ATP6V0A2 KMT5A TMED2 TCTN2 ZNF664 RILPL1 DDX55 NCOR2 RFLNA BRI3BP EIF2B1 ABCB9 SLC15A4 DDX51 PITPNM2 CCDC92 CDK2AP1 RILPL2 UBC MTRFR ULK1 OGFOD2 STX2 DHX37 VPS37B
Column: peerj-12-17616-s013.pdf-228-CCDC62

Genes (32): ZNF140 POLE SGCG CRYL1 FGF9 PXMP2 ZNF891 LATS2 ANKLE2 ZNF84 ZMYM5 IL17D MIPEP SKA3 GOLGA3 ZNF268 CHFR TNFRSF19 PGAM5 MRPL57 PSPC1 XPO4 FBRSL1 SACS ZDHHC20 ZNF605 MICU2 IFT88 ZNF10 ZMYM2 SAP18 ZNF26
Column: peerj-12-17616-s013.pdf-229-LINC02361

Genes (37): CPAP HMGB1 FLT1 UBL3 URAD PARP4 POMP MTIF3 ALOX5AP GTF3A DCLK1 STARD13 MTMR6 PAN3 KATNAL1 B3GLCT USPL1 SLC7A1 RPL21 MEDAG BRCA2 NUP58 N4BP2L1 WASF3 RNF6 CDK8 SLC46A3 PDS5B FRY POLR1D N4BP2L2 RFC3 MTUS2 USP12 LNX2 HSPH1 NBEA
Column: peerj-12-17616-s013.pdf-230-SPATA13

Genes (36): COG6 TSC22D1 FOXO1 AKAP11 NAA16 ENOX1 LACC1 POSTN SUPT20H RGCC UFM1 SLC25A15 PROSER1 SERP2 WBP4 MTRF1 NUFIP1 SMAD9 ELF1 DGKH DNAJC15 NHLRC3 CCDC122 EXOSC8 VWA8 RFXAP LHFPL6 EPSTI1 ALG5 TRPC4 MRPS31 CCNA1 GPALPP1 SPART KBTBD7 KBTBD6
Column: peerj-12-17616-s013.pdf-231-CCDC169

Genes (36): PHF11 ESD FNDC3A LCP1 LRCH1 CYSLTR2 KPNA3 RCBTB1 FAM124A SETDB2 HTR2A SUCLA2 ALG11 WDFY2 ZC3H13 NEK3 RCBTB2 RB1 DHRS12 UTP14C ITM2B INTS6 CDADC1 SLC25A30 CAB39L NUDT15 MED4 THSD1 NEK5 TPT1 KCTD4 COG3 EBPL ATP7B SPRYD7 TRIM13
Column: peerj-12-17616-s013.pdf-232-GTF2F2

Genes (30): GPC6 ABCC4 SPRY2 TGDS KLF12 KCTD12 MZT1 DNAJC3 FBXL3 PCDH9 COMMD6 TBC1D4 UCHL3 MYCBP2 CLDN10 DIS3 KLF5 CLN5 DIAPH3 LMO7 OBI1 PIBF1 CKAP2 DZIP1 NDFIP2 SUGT1 BORA TDRD3 GPR180 RBM26
Column: peerj-12-17616-s013.pdf-233-VPS36

Genes (37): CARS2 ABHD13 NALF1 POGLUT2 HS6ST3 TPP2 ARGLU1 UBAC2 IPO5 EFNB2 GGACT TM9SF2 LIG4 DOCK9 ITGBL1 GPR183 CLYBL COL4A1 RAB20 MYO16 RAP2A ANKRD10 COL4A2 PCCA IRS2 LRTM3 ERCC5 ING1 MBNL2 BIVM NAXD FARP1 STK24 NALCN TMTC4 TNFSF13B TEX30
Column: peerj-12-17616-s013.pdf-234-UGGT2

Genes (34): ATP11A APEX1 UPF3A GAS6 RAB2B CCNB1IP1 RNASE1 CHAMP1 ANG METTL17 PCID2 TUBGCP3 HNRNPC RASA3 CUL4A F10 TEX29 LAMP1 PIP4P1 DCUN1D2 SLC9D1 NDRG2 ADPRHL1 PNP OR5AU1 TTC5 SUPT16H ZNF219 TEP1 OSGEP PARP2 CDC16 CHD8 TFDP1
Column: peerj-12-17616-s013.pdf-235-ARHGEF7

Genes (37): CDH24 SALL2 MRPL52 LRP10 C14orf119 NGDN AP1G2 REM2 DAD1 METTL3 ACIN1 OXA1L PABPN1 MMP14 ABHD4 PCK2 C14orf93 ZFHX2 EFS DHRS4L2 DHRS4 BCL2L2 DHRS2 PRMT5 SLC22A17 THTPA AJUBA NRL HAUS4 PSMB5 SLC7A8 DCAF11 NCOR2 PPP1R3E HOMEZ RBM23 SLC7A7
Column: peerj-12-17616-s013.pdf-236-TOX4

Genes (35): KHNYN GMPR2 PSME2 PRKD1 CBLN3 STXBP6 LTB4R2 NUBPL DTD2 ARHGAP5 NEDD8 EMC9 AP4S1 RIPK3 MDP1 ADCY4 IPO4 DHRS1 EGLN3 IRF9 SDR39U1 LTB4R HEATR5A REC8 G2E3 STRN3 CHMP4A AKAP6 NOP9 SCFD1 NYNRIN TINF2 TM9SF1 HECTD1 NFATC4
Column: peerj-12-17616-s013.pdf-237-PSME1

Genes (37): BRMS1L SRP54 MDGA2 MBIP KLHDC2 MIPOL1 SLC25A21 PSMA6 SSTR1 FANCM KLHL28 MGAT2 FAM177A1 POLE2 PNN EAPP PPP2R3C SNX6 NFKBIA CFL2 MIS18BP1 RPL36AL SEC23A LRR1 FKBP3 LRFN5 DNAAF2 KLHDC1 MIA2 BAZ1A FBXO33 RPS29 CLEC14A PRPF39 GEMIN2 PRORP DORIP1
Column: peerj-12-17616-s013.pdf-238-SPTSSA

Genes (35): FRMD6 PTGER2 GNPNAT1 PTGDR DMAC2L TMX1 VCPKMT PYGL MAP4K5 CNIH1 TXNDC16 ATL1 NID2 GMFB GPR137C RTRAF SAMD4A CGRRF1 GNG2 GCH1 CDKL1 CDKN3 STYX ARF6 ERO1A SOCS4 NIN DDHD1 SOS2 WDHD1 FERMT2 L2HGDH BMP4 SAV1 PSMC6
Column: peerj-12-17616-s013.pdf-239-NEMF

Genes (34): ACTR10 DHRS7 TRMT5 MNAT1 NAA30 HIF1A C14orf39 JKAMP SLC38A6 ATG14 KIAA0586 PPM1A SNAPC1 SIX4 EXOC5 DLGAP5 L3HYPDH TMEM260 PELI2 FBXO34 PCNX4 SIX1 AP5M1 KCNH5 ARID4A KTN1 RTN1 TIMM9 DACT1 ARMH4 GPR135 PSMA3 DAAM1 PRKCH
Column: peerj-12-17616-s013.pdf-240-LGALS3

Genes (37): PLEKHG3 RDH11 SYNE2 ATP6V1D MTHFD1 EXD2 SLC39A9 RAB15 ESR2 ACTN1 PLEK2 VTI1B SRSF5 ERH CHURC1 RAD51B PPP2R5E SGPP1 ZBTB1 SUSD6 ZBTB25 EIF2S1 DCAF5 ZFYVE26 MAX FUT8 PALS1 AKAP5 HSPA2 ZFP36L1 PIGH WDR89 COX16 SMOC1 FNTB GPHN ARG2
Column: peerj-12-17616-s013.pdf-241-RHOJ

Genes (31): ABCD4 LTBP2 AREL1 PCNX1 FCF1 ACOT2 SIPA1L1 DNAL1 FAM161B PSEN1 DPF3 BBOF1 NPC2 NUMB MAP3K9 ISCA2 YLPM1 LIN52 PTGR2 PAPLN COQ6 ENTPD5 ALDH6A1 RBM25 ZFYVE1 MIDEAS DCAF4 RIOX1 MED6 PNMA1 ACOT4
Column: peerj-12-17616-s013.pdf-242-SYNJ2BP

Genes (38): ALKBH1 IRF2BPL ADCK1 SPTLC2 ERG28 FLVCR2 FOS EIF2B2 NEK9 FLRT2 CIPC JDP2 TGFB3 RPS6KL1 ACYP1 SEL1L IFT43 TMED8 CEP128 TMED10 TSHR SAMD15 VIPAS39 DIO2 SLIRP PGF GSTZ1 POMT2 ANGEL1 AHSA1 SPATA7 VASH1 MLH3 GALC NRXN3 TTLL5 SNW1 GTF2A1
Column: peerj-12-17616-s013.pdf-243-DLST

Genes (37): PPP4R3A OTUB2 EFCAB11 ITPK1 CLMN FBLN5 BTBD7 SYNE3 NRDE2 GPR68 TTC8 IFI27 CPSF2 UBR7 CALM1 GSC LYSET LGMN IFI27L2 TDP1 RIN3 TTC7B DGLUCY RPS6KA5 DDX24 NDUFB1 DICER1 ATXN3 ZC3H14 PSMC1 IFI27L1 FOXN3 TRIP11 GON7 GOLGA5 PPP4R4 MOAP1
Column: peerj-12-17616-s013.pdf-244-PTPN21

Genes (32): RTL1 ATG2B GSKIP SETD3 WARS1 WDR20 ANKRD9 GLRX5 MOK HHIPL1 BDKRB1 DYNC1H1 HSP90AA1 DEGS2 TRAF3 YY1 VRK1 SLC25A29 AMN CINP WDR25 CCDC85C PPP2R5C RCOR1 ZNF839 TECPR2 BDKRB2 EML1 EVL PAPOLA C14orf132 CCNK
Column: peerj-12-17616-s013.pdf-245-SNHG10

Paper: PMC11216188 (part 4 of 5)
